Gene lists read by software from the paper's tables and supplementary files (Rummagene). Names were converted to human gene symbols, whatever the organism studied; row order is not kept.

Genes (5): MAP3K12, MAP3K13, MAP3K20, MAP3K5, MAP3K6
Column: 44154_2023_145_MOESM1_ESM.pdf-68-MLK3

Paper: PMC10811303
